Paper: PMC4824625
Source: Rummagene, which extracts columns of genes from supplementary tables. Genes are given as human symbols even where the study used another organism, and not in the table's order.

Column: v1.xml-Table_1-Gene
Genes (19): GRIA4 NEIL1 RHOQ GRIK2 AR COPA HTR2C GLI1 GRIK1 FLNA GRIA2 BLCAP GRIA3 KCNA1 GABRA3 IGFBP7 AZIN1 CYFIP2 FLNB
